Gene lists read by software from the paper's tables and supplementary files (Rummagene). Names were converted to human gene symbols, whatever the organism studied; row order is not kept.

Genes (51): ACKR3 AKAP12 ANGPTL4 BCL2A1 BHLHE40 CCDC85B CCND1 CDC42EP2 CDC42EP3 CHST11 CHST15 CHST2 CORO2B CXCL8 DOK5 DUSP4 DUSP5 EGR1 EMP1 EPHA4 ETV5 F2RL1 FBXW2 FJX1 GCH1 GPR4 HK2 HMGA2 JAG1 JUN KLF2 LIMK2 LIPG PDGFA PLAU PLAUR PLPP3 PTGS2 PTPRE RAPGEF5 RGS2 SERPINB2 SH3BP5 SLC4A7 SMTN ST3GAL6 STC1 TNS3 TRIB1 TRIB3 VEGFC
Column: Table_1.XLSX-Sheet1-Unnamed_3; Table_1.XLSX-Sheet1-Unnamed_6; Table_1.XLSX-Sheet1-Unnamed_9; Table_1.XLSX-Sheet1-Unnamed_13; Table_1.XLSX-Sheet1-Unnamed_16; and 1 more
Caption: several clusters corresponding to ETS1, ELK1, and ETV4 (Figure 1, Supplementary Figure 1, and **Supplementary Spreadsheet 1**)  Click here for additional data file

Paper: PMC8350579
